Paper: PMC12045599
Source: Rummagene, which extracts columns of genes from supplementary tables. Genes are given as human symbols even where the study used another organism, and not in the table's order.

Column: joces-138-263852-TableS1.xlsx-combined_proteome-Gene_name; joces-138-263852-TableS2.xlsx-combinedpanther_sort-Protein
Genes (595): ACACA, ACADM, ACLY, ACSL3, ACTB, ACTC1, ACTN1, ACTN4, ACTR2, ADAR, ADGRG1, ADRA2A, AGPS, AGTRAP, AHNAK, AHNAK2, ALCAM, ALDH1B1, ALDH3B1, ALDOA, ANO6, ANPEP, ANXA1, ANXA11, ANXA2, API5, APMAP, AQP1, ARF4, ARFGAP1, ARG1, ARHGAP1, ARHGEF2, ARL8A, ARL8B, ASPH, ATAD3A, ATAD3B, ATG9A, ATL2, ATL3, ATP1A1, ATP1B1, ATP1B3, ATP2A2, ATP2B1, ATP5F1A, ATP5F1B, ATP5PD, ATP5PO, ATP6V0A1, ATP6V0D1, ATP6V1A, B2M, B4GALT1, BASP1, BCAP31, BSG, BST2, C1QBP, CACNA2D1, CALD1, CALR, CALU, CANX, CAP1, CASK, CASP14, CAT, CAV1, CAVIN1, CCDC47, CCT2, CCT3, CCT4, CCT5, CCT6A, CCT7, CCT8, CD109, CD44, CD55, CD59, CD63, CD70, CDC42, CDC42SE2, CDH13, CDH2, CDK1, CDK11B, CFL1, CKAP4, CKAP5, CKB, CLASP2, CLIC1, CLPTM1L, CLU, CMBL, CNP, COG5, COL8A1, COLGALT1, COPB1, CORO1C, CPNE8, CPS1, CPT1A, CRIP2, CS, CSE1L, CSPG4, CSTA, CTNNA1, CTNNB1, CTNNBL1, CTNND1, CTSD, CTSZ, CXCR4, CYB5B, CYB5R3, CYC1, CYSRT1, DAD1, DAGLB, DBN1, DDOST, DDRGK1, DDX21, DDX39B, DDX47, DEK, DIMT1, DLG1, DLST, DNAJA1, DNAJB11, DNAJC13, DNAJC5, DNM2, DSG2, DSP, DYNC1H1, DYNC1I2, EBP, ECE1, ECH1, EDIL3, EEF1A1, EEF1B2, EEF1G, EEF2, EFR3A, EGFR, EHD2, EHD4, EIF2B4, EIF2S3, EIF4E, EIF4G1, EIF4G2, EIF5B, EMC1, EMD, ENG, ENO1, EPB41L2, EPHA2, EPHX1, EPPK1, EPRS1, ERBIN, ERLIN1, ERP29, ESYT1, ESYT2, EZR, FARSA, FASN, FERMT2, FH, FKBP10, FKBP11, FKBP4, FLOT1, FLOT2, FOLR1, FSCN1, FYCO1, G6PD, GALNT2, GANAB, GAPDH, GATAD2A, GCLM, GCN1, GDA, GET3, GGT1, GLIPR1, GLIPR2, GLS, GLUD1, GNA13, GNA14, GNAI1, GNAI2, GNAI3, GNAS, GNB1, GNB2, GNB4, GNS, GOT2, GPC1, GPD2, GPI, GPRC5A, H2AC14, H2AZ2, H3-4, H3C15, H4C1, HADHA, HADHB, HAT1, HDAC10, HDLBP, HINT1, HLA-A, HLA-B, HLA-C, HMOX1, HMOX2, HMX3, HNRNPM, HSD17B10, HSD17B4, HSDL2, HSP90AA1, HSP90AB1, HSP90B1, HSPA5, HSPA9, HSPB1, HSPD1, HSPE1, HYOU1, IARS1, IGF2R, IMMT, IPO7, IQGAP1, ITFG1, ITGA1, ITGA11, ITGA3, ITGA5, ITGA6, ITGAV, ITGB1, ITGB4, JUP, KARS1, KPNA3, KPRP, KTN1, L1CAM, LAMP1, LAMP2, LAMTOR1, LCN1, LDHA, LDHB, LGALS1, LIMA1, LIN7C, LMBRD2, LMNA, LMNB1, LRPPRC, LRRC59, LRRC8A, M6PR, MACROH2A1, MAGT1, MAP1B, MAP4, MAPRE1, MARCKS, MARCKSL1, MARK2, MAT2A, MCAM, MCM4, MCM6, MDH2, MPRIP, MSN, MTAP, MTCH2, MTDH, MYADM, MYH10, MYH14, MYH9, MYL12A, MYO1B, MYO1C, MYO1E, MYOF, NAMPT, NCLN, NEGR1, NHERF1, NHERF2, NIBAN2, NME2, NOB1, NOMO1, NOP58, NOTCH2, NPR3, NPTN, NQO1, NR3C1, NRAS, NSF, NSFL1C, NSUN2, NUDC, NUMA1, NUP35, OCIAD1, OTUB1, OXCT1, P3H1, P4HA1, P4HA2, P4HB, PAICS, PARK7, PARP1, PCBP2, PCBP3, PCMT1, PCYT1A, PDCD6IP, PDE3A, PDHB, PDIA3, PDIA4, PDIA6, PDLIM5, PDS5A, PDXDC1, PEF1, PFN1, PGAM1, PGD, PGK1, PGRMC1, PGRMC2, PHB1, PHB2, PHGDH, PI4K2A, PIGS, PKM, PLA2G4A, PLBD2, PLD1, PLEC, PLIN3, PLOD2, PLS3, PLXNB2, PODXL, POFUT1, POLR1E, POLR1G, PON2, POR, PPFIBP1, PPIA, PPIB, PPT1, PRDX1, PRDX2, PRDX4, PRDX6, PRKAR2A, PRKCA, PRKCSH, PRMT1, PRPSAP1, PSMA5, PSMC3, PSMD11, PSMD6, PSME3, PTBP3, PTGFRN, PTHLH, PTK7, PTPRF, PTPRJ, PVR, RAB10, RAB11A, RAB11B, RAB14, RAB1A, RAB1B, RAB21, RAB2A, RAB34, RAB35, RAB5A, RAB5B, RAB5C, RAB6A, RAB7A, RAB8A, RAB8B, RAC1, RACK1, RAD50, RALA, RAP1B, RCC2, RCN1, RCN2, RFC1, RHOA, RHOB, RHOG, RPL10A, RPL14, RPL21, RPL23, RPL24, RPL4, RPL8, RPLP2, RPN1, RPN2, RPS13, RPS27A, RPS29, RPS4X, RRBP1, RRP1, RTN3, RTN4, RUVBL2, S100A9, SAR1A, SAR1B, SCAMP1, SCAMP2, SCAMP3, SCARB1, SCRIB, SDAD1, SDC4, SDHA, SEC61B, SERINC1, SERPINH1, SFT2D1, SHMT2, SIRPA, SLC12A2, SLC12A4, SLC16A1, SLC16A3, SLC1A5, SLC25A3, SLC25A4, SLC25A5, SLC29A1, SLC2A1, SLC2A13, SLC30A1, SLC38A1, SLC38A5, SLC39A10, SLC39A6, SLC3A2, SLC4A7, SLC7A11, SLC7A5, SMC1A, SNAP23, SND1, SNTB2, SPCS2, SPNS1, SPTAN1, SPTBN1, SQSTM1, SRP54, SRP68, SRPRB, SSR3, SSR4, ST13, STIP1, STOM, STOML2, SUPT16H, SYAP1, SYNGR2, SYPL1, TAGLN2, TCF25, TCP1, TFRC, TGFBI, THY1, TLN1, TM9SF2, TMEM109, TMEM165, TMEM179B, TMEM43, TMEM87A, TMPO, TMX3, TNC, TNFRSF10A, TOP2A, TPBG, TPD52, TPD52L1, TPD52L2, TPI1, TPM3, TPM4, TRAP1, TRIP13, TSPAN6, TTLL12, TUBA1B, TUBA4A, TUBB, TUBB3, TUBB4B, TUBB6, TUBB8, TUFM, TXNDC5, UBA1, UBA5, UBA52, UBR4, UCK2, UGDH, UGGT1, UNC13D, UNC45A, UQCRC1, UQCRC2, USO1, USP5, VAMP2, VAMP3, VAMP7, VAMP8, VAPA, VASN, VAT1, VCL, VCP, VDAC1, VDAC2, VIM, WARS1, WDFY1, XPO1, XRCC5, XRCC6, YARS1, YBX1, YES1, YWHAB, YWHAE, YWHAG, YWHAQ, YWHAZ, ZDHHC5, ZYX
